Paper: PMC11971752
Gene lists read by software from the paper's tables and supplementary files (Rummagene). Names were converted to human gene symbols, whatever the organism studied; row order is not kept.

Column: 12967_2025_6258_MOESM2_ESM.xlsx-Supp_Table_II-Supplemental_Table_II
Genes (104): ABCB6, ABCC2, ABHD4, ACKR3, ACTL8, AIFM2, AKR1B1, AKR1B10, AKR1C1, AKR1C3, ALDH3A2, ASF1A, ASNS, B4GALNT1, BCL2L11, CBR1, CBR3, CHAC1, CIMAP1C, CYP4F11, CYP4F3, EPHX1, FECH, FTH1, FTL, FZD7, G6PD, GCLC, GCLM, GLA, GPNMB, GPR135, GPX2, GSR, HPDL, HRK, HSPB3, HTATIP2, IDE, IGFBP3, IMPACT, KCNQ2, L3HYPDH, LRP8, MAFG, MAP2, ME1, MELTF, MPP3, MRAP2, MTHFD2, NAP1L1, NFE2L2, NLN, NQO1, NRG4, NT5DC1, NUMBL, OSGIN1, OSTF1, PALLD, PANX2, PARL, PCSK6, PCSK9, PFN2, PGD, PIR, PNPLA4, PRR5, PTGR1, PTPRZ1, RABL3, REEP1, RPL22L1, SCARA3, SHISA2, SLC1A4, SLC48A1, SLC6A6, SLC7A11, SPART, SQSTM1, SREBF1, SRXN1, STC2, STYK1, SYK, TALDO1, TKT, TMEM18, TPD52L1, TSKU, TXNRD1, UCHL1, UGDH, UGT1A1, UGT1A3, UGT1A4, UGT1A5, UGT1A6, UNKL, WNT11, ZNF143

Column: 12967_2025_6258_MOESM2_ESM.xlsx-Supp_Table_IV-Supplemental_Table_IV
Genes (24): ABHD4, AIFM2, AKR1C1, AKR1C3, ALDH3A2, CHAC1, FTH1, FTL, FZD7, G6PD, GCLC, GCLM, GPX2, MAFG, NQO1, NUMBL, OSGIN1, PGD, SLC7A11, SQSTM1, SRXN1, STC2, TXNRD1, UGT1A6

Column: 12967_2025_6258_MOESM2_ESM.xlsx-Supp_Table_V-Supplemental_Table_V
Genes (46): ABHD3, AKIRIN2, AKR1C2, ARHGAP27, ATF3, ATG16L1, CDKN1A, CLIP2, CLU, CYP1A1, CYP1B1, DUSP5, EIF4A2, ERRFI1, FAM110C, FOSL1, GDA, GDF15, GPAT3, HBEGF, HMOX1, HSPA1A, HSPA1B, IER3, IER5, IL6R, MICB, MOB3C, MPZL3, OVOL1, PIM1, PIM3, PPP1R15A, PRDM1, RAP1GAP, SGTB, SLC20A1, SLC3A2, SPRY4, TIPARP, TPRA1, TRIB3, TRIM16, ULK1, VEGFA, XBP1

Column: 12967_2025_6258_MOESM2_ESM.xlsx-Supp_Table_V-Unnamed_1
Genes (76): ACCS, AKAP7, ARID5B, CENPP, DCAF16, DLK2, FBXO4, FBXO43, FST, GLB1L, GPCPD1, H1-3, H1-4, H1-5, H2AC11, H2AC12, H2AC13, H2AC14, H2AC15, H2AC16, H2AC17, H2AC18, H2AC20, H2AC4, H2AC6, H2AC7, H2AC8, H2BC10, H2BC11, H2BC12, H2BC12L, H2BC13, H2BC14, H2BC17, H2BC18, H2BC21, H2BC26, H2BC4, H2BC5, H2BC7, H2BC9, H3C10, H3C12, H3C13, H3C15, H3C2, H3C4, H3C7, H3C8, H4C14, H4C2, H4C3, H4C4, H4C9, HOXA4, ID4, MEIS1, MEIS2, MMP28, NINL, PIK3R3, PITX1, PLEKHJ1, RFX2, RNF152, SLFN5, SOCS2, SSBP4, TGFB2, TNS3, TUBB6, TUSC1, XPA, ZNF462, ZNF512B, ZNF655

Column: 12967_2025_6258_MOESM2_ESM.xlsx-Supp_Table_XXIII-Supplemental_Table_XXIII
Genes (51): CCL13, CCL18, CCL23, CCL24, CCL26, CCR5, CD160, CD163, CD163L1, CD180, CD1B, CD1C, CD1D, CD1E, CD200R1, CD207, CD276, CD300LB, CD302, CD33, CD36, CD4, CD40, CD52, CD74, CD84, CD9, CDC45, CDC6, CX3CR1, CXCL10, CXCL9, CXCR1, CXCR2, HLA-DMA, HLA-DMB, HLA-DPA1, HLA-DPB1, HLA-DQA1, HLA-DQB1, HLA-DRA, HLA-DRB1, HLA-DRB5, IL17RC, IL18, IL18BP, IL1R2, IL36R, TIAM1, TNFRSF11A, TNFSF13B

Column: 12967_2025_6258_MOESM2_ESM.xlsx-Supp_Table_XXIII-Unnamed_1
Genes (46): ADAM8, ADORA2A, ALOX5AP, CAMK2N1, CCL20, CCL22, CD200, CEBPB, CXCL13, CXCL5, CXCR4, F12, FCGR3A, FPR2, HIF1A, HPSE, HRH1, IDO1, IER3, IL10, IL1A, IL1B, IL1RN, IL31RA, IL36G, IL6, MEFV, NCF1, NFKBIZ, NT5E, OSM, PTGES, PTGS2, S100A8, S1PR3, SDK1, SLC11A1, SOCS3, SRC, STING1, TNFAIP3, TNFAIP6, TNFRSF1B, TNIP1, TPST1, ZC3H12A
